Paper: PMC12357958
Gene lists read by software from the paper's tables and supplementary files (Rummagene). Names were converted to human gene symbols, whatever the organism studied; row order is not kept.

Column: 42003_2025_8632_MOESM1_ESM.pdf-1-Name_of_gene
Genes (14): GRIA1, HOMER1, SYNGAP1, RBFOX3, ACTB, EGR1, MKI67, NPAS4, CAMK2A, FOS, NPTX2, CREB1, MAP2, ARC

Column: 42003_2025_8632_MOESM1_ESM.pdf-2-Assay_Name
Genes (8): GRIN1, GRIN2B, MBP, NES, GFAP, GABRA1, GRIN2A, OLIG2

Column: 42003_2025_8632_MOESM3_ESM.xlsx-Figure_2-Unnamed_0
Genes (12): GRIN2B, NPAS4, GABRA1, NPTX2, FOS, EGR1, CREB1, ARC, GRIN1, CAMK2A, GRIN2A, SYNGAP1

Column: 42003_2025_8632_MOESM6_ESM.xlsx-Sheet_1-Gene_Symbol
Genes (119): TPH2, MEF2C, VIP, OTX2, CNP, RBFOX3, GABRG3, GRIN3A, GPHN, SOX10, DLX2, NEUROD6, CCL2, PITX3, ZIC2, MKI67, GABRB1, SYP, CUX1, VIM, LMX1A, GABRG1, GABRA1, EGR1, PAX2, SLC17A7, TH, CUX2, LHX6, FOXG1, CENPF, OLIG2, SLC6A3, NEUROD1, GABRQ, OLIG1, GRIN2B, ALDH1L1, ISL1, GABRA3, HOXB1, SLC1A3, HTR1A, GRIA4, GRIN3B, MAP2, WNT1, SLC6A4, EN1, PHOX2B, KCNJ6, NEUROD4, ZIC1, HMGB2, GRIA3, MERTK, AQP4, GAD1, GRIA1, KCNJ10, SST, PLP1, SLC6A2, GAD2, GATA3, TOP2A, MBP, S100B, MOG, GABRA5, NPTX2, BDNF, GABRD, HAND2, DCX, LHX5, LHX1, EGFR, GABRB2, NPAS4, FOXA1, SLC32A1, HOPX, PAX6, DBH, GABRG2, FEZF2, NR4A2, SYN1, SIX3, TBR1, LMX1B, MEGF10, HOXA2, ERBB4, GABRE, HOMER1, NES, BHLHE22, ALDH1A1, DLX1, GABRA2, GFAP, ATOH1, GRIN2C, GRIN2A, HOXA1, FOXA2, GRIN2D, CP, DDC, FOS, GABRA4, ARC, EGR2, GRIN1, SLC18A2, PVALB, SLC1A2
